Source: Rummagene, which extracts columns of genes from supplementary tables. Genes are given as human symbols even where the study used another organism, and not in the table's order.

Genes (1951): A1BG A2M A2ML1 AADACL2 ABCA3 ABHD15 ABHD17A ABHD17B ABHD18 ABI3BP ACAN ACE ACE2 ACHE ACP3 ACP7 ACRBP ACTA1 ACTA2 ACTB ACTBL2 ACTC1 ACTG1 ACTG2 ACTN1 ACTN4 ADA ADA2 ADAM10 ADAM2 ADAM9 ADAMDEC1 ADAMTS1 ADAMTS10 ADAMTS12 ADAMTS13 ADAMTS14 ADAMTS15 ADAMTS16 ADAMTS17 ADAMTS18 ADAMTS19 ADAMTS2 ADAMTS20 ADAMTS3 ADAMTS4 ADAMTS5 ADAMTS6 ADAMTS7 ADAMTS8 ADAMTS9 ADAMTSL1 ADAMTSL2 ADAMTSL3 ADAMTSL4 ADAMTSL5 ADCK1 ADCYAP1 ADGRE3 ADGRE5 ADIPOQ ADM ADM2 ADM5 ADNP ADPGK AEBP1 AFM AFP AGR2 AGR3 AGRN AGRP AGT AHSG AIFM2 AIMP1 AKR1A1 AKR1B1 ALB ALDH3A1 ALDOA ALKAL1 ALKAL2 ALOX5 ALPL AMBN AMBP AMELX AMELY AMH AMN AMTN AMY1A AMY1B AMY1C AMY2A AMY2B ANG ANGPT1 ANGPT2 ANGPT4 ANGPTL1 ANGPTL2 ANGPTL3 ANGPTL4 ANGPTL5 ANGPTL6 ANGPTL7 ANGPTL8 ANOS1 ANPEP ANXA1 ANXA13 ANXA2 AOAH AOC1 APCS APELA APLN APOA1 APOA2 APOA4 APOA5 APOB APOC1 APOC2 APOC3 APOC4 APOD APOE APOF APOH APOL1 APOL4 APOM APOO APP ARB2A AREG ARG1 ARSA ARSF ARSG ARSI ARSJ ARSK ART5 ARTN ASIP ASPN ATP4A ATRN ATXN10 AVP AXL AZGP1 B2M B4GALT1 BAGE BAGE3 BAGE4 BAGE5 BCAN BCHE BDNF BGLAP BGN BIVM BLOC1S1 BLTP2 BMP1 BMP10 BMP15 BMP2 BMP3 BMP4 BMP5 BMP6 BMP7 BMP8A BMP8B BMPER BMPR2 BOLA1 BOLA3 BPI BPIFA1 BPIFA2 BPIFA3 BPIFB1 BPIFB2 BPIFB3 BPIFB4 BPIFB6 BPIFC BRINP2 BRINP3 BSPH1 BTBD17 BTC BTD BTN1A1 C14orf93 C15orf61 C16orf89 C17orf67 C18orf54 C1QA C1QB C1QBP C1QC C1QL1 C1QL2 C1QL3 C1QL4 C1QTNF1 C1QTNF12 C1QTNF2 C1QTNF3 C1QTNF4 C1QTNF5 C1QTNF6 C1QTNF7 C1QTNF8 C1QTNF9 C1QTNF9B C1RL C1orf54 C1orf56 C2 C2CD2 C2orf66 C2orf69 C3 C4A C4B C4BPA C4BPB C4B_2 C5 C5orf46 C6 C6orf120 C6orf15 C6orf58 C7 C8A C8B C8G C9 C9orf72 CA11 CA2 CA6 CABP1 CALCA CALCB CALR CALU CAMP CARTPT CBLIF CBLN1 CBLN2 CBLN3 CBLN4 CBR3 CCBE1 CCDC126 CCDC134 CCDC3 CCDC70 CCDC80 CCER2 CCK CCL1 CCL11 CCL13 CCL14 CCL15 CCL16 CCL17 CCL18 CCL19 CCL2 CCL20 CCL21 CCL22 CCL23 CCL24 CCL25 CCL26 CCL27 CCL28 CCL3 CCL3L1 CCL3L3 CCL4 CCL4L1 CCL4L2 CCL5 CCL7 CCL8 CCN1 CCN2 CCN3 CCN4 CCN5 CCN6 CD109 CD14 CD248 CD36 CD40 CD40LG CD59 CD5L CD70 CD9 CDCP2 CDH13 CDK13 CDNF CDSN CEACAM16 CEACAM8 CEL CELA1 CELA2A CELA2B CEP164 CEP295NL CER1 CES1 CES2 CES3 CES4A CES5A CETP CFAP58 CFB CFC1B CFD CFH CFHR1 CFHR2 CFHR3 CFHR4 CFHR5 CFI CFL1 CFL2 CFP CGA CGB1 CGB2 CGB3 CGB5 CGB7 CGB8 CGREF1 CHAD CHADL CHEK1 CHGB CHI3L1 CHI3L2 CHIA CHID1 CHIT1 CHL1 CHRD CHRDL1 CHRDL2 CILP CILP2 CKLF CLCA1 CLCF1 CLEC11A CLEC18A CLEC18B CLEC18C CLEC19A CLEC3A CLEC3B CLIC1 CLPS CLPSL1 CLPSL2 CLU CLUL1 CMA1 CMTM1 CMTM2 CMTM3 CMTM4 CMTM5 CMTM6 CMTM7 CMTM8 CNDP1 CNMD CNOT1 CNP CNPY4 CNTF COCH COL10A1 COL11A1 COL11A2 COL12A1 COL14A1 COL15A1 COL16A1 COL18A1 COL19A1 COL1A1 COL1A2 COL20A1 COL21A1 COL22A1 COL24A1 COL25A1 COL26A1 COL27A1 COL28A1 COL2A1 COL3A1 COL4A1 COL4A2 COL4A3 COL4A4 COL4A5 COL4A6 COL5A1 COL5A2 COL5A3 COL6A1 COL6A2 COL6A3 COL6A5 COL6A6 COL7A1 COL8A1 COL8A2 COL9A1 COL9A2 COL9A3 COLEC10 COLEC11 COLQ COMP COPA CORT CP CPA1 CPA2 CPA4 CPA5 CPA6 CPAMD8 CPB1 CPB2 CPN1 CPN2 CPNE9 CPO CPQ CPXM1 CPXM2 CPZ CREG1 CREG2 CRELD2 CRH CRHBP CRIPTO CRISP1 CRISP2 CRISP3 CRISPLD1 CRISPLD2 CRLF1 CRP CRTAC1 CRTAP CSF1 CSF2 CSF3 CSH1 CSH2 CSHL1 CSN1S1 CSN2 CSN3 CST1 CST2 CST3 CST4 CST5 CST6 CST7 CST8 CST9 CST9L CSTA CSTB CSTL1 CTBS CTF1 CTHRC1 CTRB1 CTRB2 CTRL CTSB CTSC CTSD CTSG CTSH CTSK CTSL CTSS CTSV CTSZ CX3CL1 CXADR CXCL1 CXCL10 CXCL11 CXCL12 CXCL13 CXCL14 CXCL16 CXCL17 CXCL2 CXCL3 CXCL5 CXCL6 CXCL8 CXCL9 CYB5D2 CYTL1 DAG1 DAND5 DCD DCN DDB1 DDR1 DEFA1 DEFA1B DEFA3 DEFA4 DEFA5 DEFA6 DEFB1 DEFB103A DEFB103B DEFB104A DEFB104B DEFB105A DEFB105B DEFB106A DEFB106B DEFB107A DEFB107B DEFB108B DEFB109B DEFB110 DEFB112 DEFB113 DEFB114 DEFB115 DEFB116 DEFB118 DEFB119 DEFB121 DEFB123 DEFB124 DEFB125 DEFB126 DEFB127 DEFB128 DEFB129 DEFB130A DEFB130B DEFB131A DEFB132 DEFB134 DEFB135 DEFB136 DEFB4A DEFB4B DGCR6 DHH DHRS11 DHRS13 DHRS4L2 DHRS7C DIPK2A DIPK2B DKK1 DKK2 DKK3 DKK4 DKKL1 DLG3 DLK1 DMBT1 DMKN DMP1 DMXL2 DNASE1 DPEP1 DPT DPYSL3 DRAXIN DSCAML1 DSPP DYNC2I1 EBI3 ECM1 ECM2 ECRG4 EDA EDDM3A EDDM3B EDEM2 EDIL3 EDN1 EDN2 EDN3 EEF1A1 EFEMP1 EFEMP2 EFNA1 EGF EGFL6 EGFL7 EGFL8 EGFLAM EGFR EIF2A ELAVL1 ELFN2 ELN ELOA ELSPBP1 EMID1 EMILIN1 EMILIN2 EMILIN3 ENAM ENDOD1 ENDOU ENG ENHO ENO1 ENO2 ENO3 ENOX1 ENOX2 ENPP1 ENPP2 ENPP5 ENTPD6 EPDR1 EPGN EPHX3 EPO EPYC ERAP1 ERBB3 EREG ERFE ERVH48-1 ESF1 ESM1 EYS EZR F10 F11 F12 F13A1 F13B F2 F3 F5 F7 F8 F9 FABP3 FAM131A FAM180A FAM184A FAM20A FAM20C FAM24A FAM24B FAM3A FAM3B FAM3C FAM3D FAP FASLG FAU FBLN1 FBLN2 FBLN5 FBLN7 FBN1 FBN2 FBN3 FBRS FCGBP FCN1 FCN2 FCN3 FCRLA FDCSP FETUB FGA FGB FGF1 FGF10 FGF12 FGF16 FGF17 FGF18 FGF19 FGF2 FGF20 FGF21 FGF22 FGF23 FGF3 FGF4 FGF5 FGF6 FGF7 FGF8 FGF9 FGFBP1 FGFBP2 FGFBP3 FGG FGL1 FGL2 FIBIN FJX1 FKRP FKTN FLRT1 FLRT2 FLRT3 FLT1 FLT3LG FMOD FN1 FNDC1 FNDC7 FOLR3 FREM1 FREM3 FREY1 FRMD4B FRMD7 FRZB FSHB FST FSTL1 FSTL3 FSTL4 FSTL5 FUCA2 GAL GALP GAS6 GASK1A GAST GATD1 GC GCG GCNT1 GDF1 GDF10 GDF11 GDF15 GDF2 GDF3 GDF5 GDF6 GDF7 GDF9 GDNF GFOD1 GFOD2 GFRA4 GGH GGT1 GH1 GH2 GHR GHRH GHRL GIP GKN1 GKN2 GLB1L GLB1L2 GLDN GLE1 GLIPR1L1 GLT1D1 GNB2 GNL1 GNL3 GNLY GNPTG GNRH1 GNRH2 GOLM1 GPC1 GPC2 GPC3 GPC4 GPC5 GPC6 GPHA2 GPHB5 GPI GPLD1 GPR15LG GPRC5B GPX3 GPX5 GPX6 GPX7 GREM1 GREM2 GRN GRP GSN GSTP1 GUCA2A GUCA2B GZMK GZMM H2BC10 H2BC11 H2BC12 H2BC12L H2BC21 H2BC4 H2BC6 H2BC7 H2BC8 HABP2 HAMP HAPLN1 HAPLN2 HAPLN3 HAPLN4 HBEGF HDGF HGF HGFAC HHIPL1 HHIPL2 HHLA1 HILPDA HJV HLA-DMA HLA-DRB1 HMCN1 HMCN2 HMGB1 HMGB2 HMOX1 HMSD HP HPR HPSE2 HPX HRG HSD11B1L HSD17B11 HSD17B13 HSPA8 HSPB1 HSPD1 HSPG2 HTN1 HTN3 HTRA1 HTRA3 HTRA4 HYAL1 HYAL3 IAPP IBSP ICAM1 ICAM4 IDE IFI30 IFNA1 IFNA10 IFNA13 IFNA14 IFNA16 IFNA17 IFNA2 IFNA21 IFNA4 IFNA5 IFNA6 IFNA7 IFNA8 IFNAR2 IFNB1 IFNE IFNG IFNK IFNL1 IFNL2 IFNL3 IFNL4 IFNW1 IGF1 IGF2 IGF2R IGFALS IGFBP1 IGFBP2 IGFBP3 IGFBP4 IGFBP5 IGFBP6 IGFBP7 IGFBPL1 IGFL1 IGFL2 IGFL3 IGFL4 IGIP IGL IGLL1 IGLL5 IGLON5 IGSF10 IGSF21 IHH IK IL10 IL11 IL12A IL12B IL13 IL13RA2 IL15 IL15RA IL16 IL17A IL17B IL17C IL17D IL17F IL18 IL18BP IL19 IL1A IL1B IL1RN IL2 IL20 IL21 IL22 IL22RA2 IL23A IL24 IL25 IL26 IL27 IL3 IL31 IL32 IL33 IL34 IL36A IL36B IL36G IL36RN IL37 IL38 IL4 IL40 IL4R IL5 IL5RA IL6 IL6R IL6ST IL7 IL9 IL9R IMPG1 IMPG2 INA INHA INHBA INHBB INHBC INHBE INS INSL3 INSL4 INSL5 INSL6 IRAK4 IRF2BPL ISLR ISM1 ISM2 ITFG1 ITGBL1 ITIH1 ITIH2 ITIH3 ITIH4 ITIH5 ITIH6 ITLN2 ITM2B IZUMO4 JAM3 JCHAIN KAT2A KATNIP KAZALD1 KCP KDSR KERA KISS1 KIT KITLG KL KLHL17 KLHL34 KLK10 KLK11 KLK12 KLK13 KLK14 KLK15 KLK3 KLK4 KLK5 KLK6 KLK7 KLK8 KLK9 KLKB1 KNG1 KRIT1 KRT1 KRT10 KRT2 KRT31 KRT33A KRT33B KRT34 KRT35 KRT78 KRT81 KRT83 KRT85 KRT86 KRT9 KRTDAP LACRT LAD1 LAIR2 LALBA LAMA1 LAMA2 LAMA3 LAMA4 LAMA5 LAMB1 LAMB2 LAMB3 LAMB4 LAMC1 LAMC2 LAMC3 LBP LCAT LCN1 LCN10 LCN12 LCN15 LCN2 LCN6 LCN8 LCN9 LCP1 LEAP2 LECT2 LEFTY1 LEFTY2 LEP LGALS1 LGALS3 LGALS3BP LGALS7 LGALS7B LGALS8 LGI1 LGI2 LGI3 LGI4 LHB LIF LILRA3 LILRB2 LIME1 LIPC LIPF LIPG LIPH LIPI LIPK LIPM LIPN LMAN2 LMCD1 LOX LOXL1 LOXL2 LOXL3 LOXL4 LPL LPO LRCH3 LRG1 LRIG3 LRRC17 LRRC4C LRRK2 LTA LTB LTBP1 LTBP2 LTBP3 LTBP4 LTF LUM LUZP2 LY6G5B LY6G5C LY6K LY86 LY96 LYG1 LYG2 LYPD3 LYPD6 LYZ LYZL1 LYZL2 LYZL4 LYZL6 MAMDC2 MAN2B2 MANF MASP1 MASP2 MATN1 MATN2 MATN3 MATN4 MBL2 MCAM MCF2L MDGA1 MDH1 MDK MECP2 MEGF6 MEP1A MEP1B MEPE MERTK METRN METRNL METTL24 MFAP1 MFAP2 MFAP4 MFAP5 MFGE8 MFNG MGAT4D MGP MIA MIA2 MICA MIF MISO1 MLN MMEL1 MMP1 MMP10 MMP11 MMP12 MMP13 MMP16 MMP17 MMP19 MMP2 MMP20 MMP21 MMP23B MMP24 MMP25 MMP26 MMP28 MMP3 MMP7 MMP8 MMP9 MMRN1 MMRN2 MOV10 MPO MRGPRD MROH7 MRPL18 MS4A1 MSLN MSMB MSMP MSN MST1 MSTN MTCL1 MTCL2 MTCL3 MTHFD2 MTMR4 MTUS1 MUC1 MUC13 MUC16 MUC19 MUC2 MUC20 MUC4 MUC5AC MUC5B MUC6 MUC7 MUCL1 MXRA5 MYDGF MYOC NAMPT NAPSA NAV2 NAXE NBL1 NCAN NCOA5 NDNF NDP NDUFAF7 NELL2 NENF NGF NHLRC3 NICOL1 NID1 NID2 NMB NMS NMU NODAL NOG NOTCH2NLA NOTUM NPB NPC2 NPFF NPIPB15 NPIPB7 NPNT NPPA NPPB NPPC NPS NPTX2 NPVF NPW NPY NRG1 NRG2 NRG3 NRG4 NRP1 NRTN NTF3 NTF4 NTN1 NTN3 NTN4 NTN5 NTS NUCB1 NUCB2 NXPE1 NXPE3 NXPE4 NXPH1 NXPH2 NXPH3 NXPH4 NYX OAS3 OBP2A OBP2B OC90 ODAM ODAPH OGN OLFM1 OLFM2 OLFM3 OLFM4 OLFML1 OLFML2A OLFML2B OLFML3 OMD OOSP1 OOSP2 OPRPN OPTC ORM1 ORM2 OSM OSTN OTOA OTOG OTOGL OTOL1 OTOP1 OTOR OTOS OVCH1 OVCH2 OXT P3H1 PAEP PAMR1 PAPLN PAPPA PAPPA2 PATE1 PATE2 PATE3 PATE4 PCDH15 PCOLCE PCOLCE2 PCSK1 PCSK1N PCSK2 PCSK5 PCSK6 PCSK9 PCYOX1L PDE4C PDGFA PDGFB PDGFC PDGFD PDGFRL PDYN PDZD7 PECAM1 PENK PF4 PF4V1 PGA3 PGA4 PGA5 PGC PGF PGLYRP1 PGLYRP2 PGLYRP3 PGLYRP4 PI15 PI16 PI3 PIGR PINLYP PIP PKDCC PKHD1L1 PLA1A PLA2G10 PLA2G12A PLA2G12B PLA2G1B PLA2G2A PLA2G2C PLA2G2D PLA2G2E PLA2G2F PLA2G3 PLA2G5 PLA2G7 PLAC1 PLAC9 PLAT PLAU PLEKHH3 PLG PLGLB1 PLGLB2 PLTP PLXDC1 PM20D1 PMCH PMPCA PNLIP PNLIPRP1 PNLIPRP2 PNLIPRP3 PNOC PODN PODNL1 PODXL POMC PON1 PON3 POP1 POSTN POTEE POTEF POTEI POTEJ PPBP PPFIBP2 PPIA PPP1R1A PPT1 PPY PRADC1 PRAP1 PRB1 PRB2 PRB3 PRB4 PRDX1 PRDX4 PRDX5 PRDX6 PRELP PRF1 PRG4 PRH1 PRH2 PRKAG2 PRKAG3 PRL PRLH PROC PROK1 PROK2 PROM1 PROS1 PROZ PRR27 PRR4 PRRG1 PRRG2 PRRG3 PRSS1 PRSS12 PRSS2 PRSS22 PRSS23 PRSS27 PRSS3 PRSS33 PRSS35 PRSS36 PRSS37 PRSS38 PRSS48 PRSS53 PRSS54 PRSS57 PRSS58 PRSS8 PRTG PRTN3 PSAP PSAPL1 PSG1 PSG11 PSG2 PSG3 PSG4 PSG5 PSG6 PSG7 PSG8 PSG9 PSORS1C2 PSPN PTGDS PTGIS PTH PTH2 PTHLH PTN PTPRG PTPRR PTPRZ1 PTX3 PTX4 PVR PXDN PXDNL PYY PZP QPCT QRFP QSOX1 R3HDML RAB11FIP4 RALGAPA2 RAMP1 RARRES2 RBBP8NL RBMX RBP3 RBP4 RDX REG1A REG1B REG3A REG3G REG4 RELN REN RESP18 RETN RETNLB RLN1 RLN2 RLN3 RNASE1 RNASE10 RNASE11 RNASE12 RNASE13 RNASE3 RNASE4 RNASE6 RNASE7 RNASE8 RNASE9 RNASET2 RNLS RNPEP RPL39 RPTN RS1 RSPO1 RSPO2 RSPO3 RSPO4 RSPRY1 RTBDN RTN3 S100A11 S100A12 S100A13 S100A4 S100A8 S100A9 S100B S1PR3 SAA1 SAA2 SAA4 SBSN SBSPON SCG2 SCG5 SCGB1A1 SCGB1C1 SCGB1C2 SCGB1D1 SCGB1D2 SCGB1D4 SCGB2A1 SCGB2B2 SCGB3A1 SCGB3A2 SCGN SCPEP1 SCRG1 SCT SCUBE1 SCUBE2 SCUBE3 SDCBP SDF2 SECTM1 SELE SELENBP1 SELENOP SELP SEMA3A SEMA3B SEMA3C SEMA3D SEMA3E SEMA3F SEMA3G SEMA4C SEMA4D SEMG1 SEMG2 SERPINA1 SERPINA10 SERPINA11 SERPINA12 SERPINA2 SERPINA3 SERPINA4 SERPINA5 SERPINA6 SERPINA7 SERPINA9 SERPINB1 SERPINB10 SERPINB11 SERPINB12 SERPINB13 SERPINB2 SERPINB3 SERPINB4 SERPINB5 SERPINB6 SERPINB7 SERPINB8 SERPINB9 SERPINC1 SERPIND1 SERPINE2 SERPINE3 SERPINF1 SERPINF2 SERPING1 SERPINH1 SERPINI1 SERPINI2 SEZ6 SFN SFRP1 SFRP2 SFRP4 SFRP5 SFTA2 SFTPA1 SFTPA2 SFTPB SFTPC SFTPD SH3BGRL SHBG SHH SIAE SIL1 SIPA1L3 SIRPD SLF2 SLIT1 SLIT2 SLIT3 SLPI SLURP1 SMARCA4 SMIM29 SMIM43 SMOC1 SMOC2 SMPD1 SMPDL3A SMPDL3B SMR3A SMR3B SNED1 SOD1 SOD3 SOFU1 SORD SORL1 SOST SOSTDC1 SPACA5 SPACA5B SPACA7 SPAG11A SPAG11B SPARC SPARCL1 SPATA20 SPATA6 SPINK1 SPINK13 SPINK14 SPINK2 SPINK4 SPINK5 SPINK6 SPINK7 SPINK8 SPINK9 SPINT1 SPINT3 SPINT4 SPMIP8 SPN SPOCK1 SPOCK2 SPOCK3 SPON1 SPON2 SPP1 SPP2 SPRING1 SPTBN2 SPX SRGN SRPX2 SSC4D SSC5D SSH2 SST ST14 STAG3 STATH STC1 STC2 STMP1 STOM STX2 STX4 SULF1 SULF2 SUPT20HL2 SVEP1 TAC1 TAC3 TAC4 TACSTD2 TAFA1 TAFA3 TAFA4 TCN1 TCN2 TCTN1 TECTA TECTB TEX264 TF TFF1 TFF2 TFF3 TFIP11 TFPI TFPI2 TFRC TG TGFA TGFB1 TGFB2 TGFB3 TGFBI TGFBR3 TGS1 THBD THBS1 THBS4 THEM6 THNSL2 THPO THSD4 TIMM8B TIMP1 TIMP2 TIMP3 TIMP4 TINAG TINAGL1 TLE2 TLL1 TLL2 TMC8 TNC TNF TNFAIP2 TNFAIP6 TNFRSF11B TNFRSF1A TNFRSF6B TNFRSF9 TNFSF10 TNFSF11 TNFSF12 TNFSF13 TNFSF13B TNFSF14 TNFSF15 TNFSF18 TNFSF4 TNFSF8 TNFSF9 TNN TNR TNXB TOR2A TPI1 TPO TPSAB1 TPSB2 TPSD1 TPT1 TREML4 TRH TRIM75 TSHB TSKU TSLP TSPEAR TST TTBK2 TTR TUFT1 TUT4 TWSG1 TXN TXNDC16 UBN2 UCMA UCN UCN2 UCN3 ULBP2 UMOD UMODL1 UQCC6 USPL1 UTP11 UTS2 UTS2B VASH1 VASN VCAM1 VCAN VEGFA VEGFB VEGFC VEGFD VGF VIP VIT VMO1 VSTM1 VSTM2A VTN VWA1 VWA2 VWA3A VWA5B1 VWA7 VWA8 VWC2 VWC2L VWCE VWDE VWF WFDC1 WFDC10A WFDC10B WFDC11 WFDC12 WFDC13 WFDC2 WFDC3 WFDC5 WFDC6 WFDC8 WFDC9 WFIKKN1 WFIKKN2 WIF1 WNT1 WNT10A WNT10B WNT11 WNT16 WNT2 WNT2B WNT3 WNT3A WNT4 WNT5A WNT5B WNT6 WNT7A WNT7B WNT8A WNT8B WNT9A WNT9B XCL1 XCL2 XDH YARS1 YWHAZ ZFC3H1 ZG16 ZG16B ZNF446 ZNF649 ZP1 ZP2 ZP3 ZP4 ZPBP ZPBP2 ZSWIM5
Column: jci-132-144579-s083.xlsx-2090_Secreted_Proteins-SERPINE1
Caption: Supplemental data set 1

Paper: PMC8759794
